Gene lists read by software from the paper's tables and supplementary files (Rummagene). Names were converted to human gene symbols, whatever the organism studied; row order is not kept.

Genes (40): ABCF3, ADH5, AKAP8, ATP5PF, CACTIN, CASKIN2, CFL1, CHN1, CLNS1A, CNOT12, DCAF15, DDX27, DELE1, DVL2, EIF2B1, EMC4, FXR2, GTF3A, HSCB, IDH1, IDNK, ISCU, METTL17, MRFAP1L1, NDUFS3, PARP6, RAD51C, RIC8B, RPS7, RSU1, SAFB2, SCAF4, SEM1, SNAP29, SUFU, TBCB, TXNRD3, UCKL1, VPS37C, ZDHHC7
Column: Table_2.xlsx-Supplementary_Table_2-Supplementary_Table_2_Modulation_of_differentially_expressed_genes_in_groups_receiving_different_doses_of_FTC-TAF_and_FTC-TDF
Caption: In addition, two doses of FTC-TAF induced the up-regulation of six more DEGs ( **Supplementary Table 2**)  Click here for additional data file

Genes (38): CACTIN, DCAF7, DCAF8, DELE1, DHDDS, ERCC3, FXR2, GTSE1, HMGB2, HOXC6, KLF12, MRFAP1L1, MRPS21, NDRG3, NKTR, NOMO1, PIP4P1, PPFIBP2, RPL21, RSRC2, RUFY3, RYK, SAFB2, SCAF4, SLC25A19, SLC25A28, SNAP29, SPRY4, TCF20, TCHP, TMEM255A, UCKL1, UPF3A, VAPB, WDR31, WDR59, ZNF335, ZNF77
Column: Table_1.xlsx-Supplementary_Table_1-Unnamed_2
Caption: and RYK (n=14). Information on the proteins coded by these genes is presented in **Supplementary Table 1**  Click here for additional data file

Paper: PMC9720390
